Source: Rummagene, which extracts columns of genes from supplementary tables. Genes are given as human symbols even where the study used another organism, and not in the table's order.

Genes (8): MRC2 TLL2 GSG1L VPS37C SECTM1 LRRC34 TMEM87B SLC66A3
Column: fnut-10-1295078.nxml-Table_2-RefGene_name

Genes (6): GRK5 CCDC149 SRCIN1 PHGDH KIFC1 SLC7A11
Column: fnut-10-1295078.nxml-Table_3-Unnamed_9

Genes (129): TRIM46 DDX31 MARCHF6 UQCC3 FAM120AOS ZDHHC14 WARS2 SLC25A20 AKAP13 EPHA1 TRAM2 RD3L ALX4 PLCG1 GNAL STON2 PROM1 MAD1L1 GBA3 SPIRE1 STK10 GPRIN3 NEK10 TRIO MICA NPAP1 MAL2 SLC66A3 MOCS1 ANKRD49 GRAMD1C NLRP6 TMEM61 CMTR2 TMEM87B EBF1 LYSMD2 DHCR7 LCE1E ASCL1 ARIH2 SS18L1 RNF31 COPRS TRPM3 MRAP STK32C COX14 HOXB4 BDH1 ZNF423 BRINP2 CLN3 RTN4 PBX1 RNPS1 NFIC WDFY3 LRRC34 CNNM2 COG4 DIP2C RUSC2 IQCH CAMK1D NRCAM CREB5 DLEU7 LDB3 ARL6IP4 RCE1 TASP1 UBE2F PTPRN2 SF1 FYN THAP4 SNTG2 ABCA2 MOCS3 DLC1 THOP1 SORBS2 MEX3B PDE11A SLC2A1 NDUFS1 VPS37C RPTOR ZNF573 FMN2 BMF ABTB1 CEP131 ZFP64 GPC1 TBC1D14 VAC14 TMEM106C CTBP2 MAPKAP1 ZBTB2 SMARCA2 KLK12 PRELID2 DHX16 TNFRSF17 ATP12A HTRA1 FAM167A USP35 SCARA5 MEPE AGAP1 GGT1 ZER1 SMAP1 COMMD5 GALR1 MUC21 CHCHD4 ASIC2 ZNF24 MAP1B INTS1 TTLL5 TSPAN9 PROCA1 CD300A
Column: Table_1.xlsx-Spirits-Unnamed_5

Paper: PMC10799384
